Paper: PMC11376097
Gene lists read by software from the paper's tables and supplementary files (Rummagene). Names were converted to human gene symbols, whatever the organism studied; row order is not kept.

Column: SC-015-D4SC04399E-s001.pdf-6-Atom_2
Genes (5): C2, C4A, C6, C7, C9

Column: SC-015-D4SC04399E-s001.pdf-9-Atom_3
Genes (6): C12orf57, C3, C4A, C6, C7, C9

Column: SC-015-D4SC04399E-s001.pdf-11-Atom_2
Genes (5): C3, C4A, C6, C7, C9

Column: SC-015-D4SC04399E-s001.pdf-13-Atom_3
Genes (5): C12orf57, C3, C4A, C6, C9
